Paper: PMC12325787
Gene lists read by software from the paper's tables and supplementary files (Rummagene). Names were converted to human gene symbols, whatever the organism studied; row order is not kept.

Column: 41420_2025_2665_MOESM3_ESM.xlsx-Sheet1-Gene
Genes (298): IFNG, ACE, MAPK11, CEMIP2, PLAT, NFKBIL1, IFNB1, NFKBIA, MMP9, IL17F, CCL4, MMP1, MAPK3, ATF2, IL19, MAP3K1, ALOX5, SLCO1B1, LBP, MAPK8, LPIN2, MAPK13, CCR5, IL17B, PTGS2, IL37, TNFAIP6, CD44, CHI3L1, IL21, HSPD1, CAV1, BDNF, PLA2G2A, TNFRSF1A, CX3CL1, IL6R, CCL25, DEFB1, CXCL14, EDN1, FOS, OSM, IKBKE, SPP1, PF4, MTOR, NLRP3, CASR, IL9, IL18R1, CCL13, CYP1A1, PLA2G7, IL2RB, RNF115, CAMP, ZC3H12B, HIF1A, IL16, IL1RN, PRL, IKBKB, CCL11, F2R, RELA, NFKB1, IL36G, PIK3CG, SOCS1, IL17A, TLR3, STING1, SOCS3, TLR9, MAPK14, IL1R1, CXCL1, CFTR, S100A8, CDK5, TLR8, IL2, CCL17, IL12A, IL36A, HSPA4, CTF1, AGER, NAMPT, NR1I2, PPARA, IL18, CSF1, CAT, APOE, CXCL8, CCL18, CTNNB1, CASP9, IGF1, TLR2, EPO, NOS3, ICAM1, LTA, MMP13, FASLG, CXCR4, IL5, CCL8, TRAF6, VCAM1, F3, MMP3, TRAF1, CCL20, IRAK1, CCL3, EGFR, IL10, SAA1, STAT1, CYP19A1, AHR, CCL7, RETN, CD36, COX5A, CXCL10, LIF, BMP6, CD14, DUSP1, SELE, SERPINA1, CCL23, TNFRSF11B, CXCL11, CXCL2, NOD1, CARD8, CCL22, RNASE3, TGFB2, AKT1, NR1H4, IL32, IL23A, TRPV1, CD86, AIMP1, CNTF, PARP1, IL31, AREG, ELF4, DEFB4A, TNFSF10, IL25, NR3C1, IL1A, MAPK1, MAP2K7, FOXP3, CCL5, ENTPD1, IGF1R, LY96, IL17D, EGF, TGFB1, TNF, CASP3, NCOR1, SELL, FABP4, TIMP1, IL18RAP, FCGR3A, IL10RA, IL15, PPBP, STAT3, HMGB1, TNFSF13B, MYD88, NFE2L2, CXCL12, GSK3B, GHRL, SIRT1, S100A12, TRAF2, ESR2, IL26, IL4, IFNL1, TNFRSF12A, CXCR3, IL18BP, NOD2, ELANE, ANXA1, F2RL1, TNFSF14, NLRP1, KLF2, PPARD, IL24, IL22, ITGA4, VEGFA, DNASE2, PTGES, CCR6, IFIH1, TP53, TREM1, IL2RA, FAS, MIF, PPARG, ZC3H12A, IRF3, GZMA, IL13, PLCG1, IL1B, IL7, ESR1, CSF2, TLR7, IL6, IFNA1, CASP1, CCL27, CCL1, INS, SERPINE1, IL17C, PTGS1, FPR1, EGR1, RIPK2, LYN, S100A9, CXCL9, TLR5, SELP, IL12B, IL3, CSF3, CTLA4, TSLP, CD40, IL20, CXCL3, CRP, LEP, TNFAIP3, LTA4H, ITGB2, IKBKG, IL17RA, NOS2, LCN2, TNFSF11, CCL2, TAB1, ILRUN, CD40LG, CALHM6, ADIPOQ, DEFA1B, RIPK1, HMOX1, DOCK11, MAPK10, DEFA1, CHUK, CCL19, JUN, HLA-DRB1, IL33, SUCNR1, MPO, ADAM17, IL27, BCL2, FCGR2A, TNFRSF1B, CXCL5, TLR4, IL1RAPL2, IL11, IL33R, CREB1

Column: 41420_2025_2665_MOESM4_ESM.xlsx-Sheet1-Gene
Genes (297): CCL26, LIMK1, TNPO1, CCL1, TLR3, TGFB1, CCL23, STAT6, FPR2, PTGS2, CXCR6, CXCR4, CXCL16, CEBPB, ITGAL, IL2RA, GBA1, MAP2K1, TAFA2, GPR35, CD44, S100A8, MIF, GPR15, IL1RN, CHIA, CMTM5, EGFR, PF4V1, CMKLR1, SELL, CXCR3, IL22, ADAM17, GRK5, TP53, CCL3, IL5, MAPK1, CCL17, PF4, CCL25, DOCK8, ICAM1, CXCL11, CREB3, CMTM6, MAPK10, MTOR, RARRES2, ELANE, CCR7, CMTM7, ITGAV, CXCL10, CCL27, IRF1, F2RL1, RHOA, IL1A, CMTM2, CDH1, CCL22, IL10, CCL24, PITPNM3, RELA, VEGFA, GRK3, CCL2, ITK, CARD9, MMP13, ITIH4, MYDGF, C5AR1, RETN, TNF, TAFA3, CXCL3, VCAM1, IL4, CXCL6, MPO, TREM1, TAT, CXCR1, MMP2, CCR9, MMP14, CXCL13, TIMP1, CKLF, CCL7, NUP85, CCL8, LGALS9, IL3, TLR9, IL17RA, CFL1, CCL16, TLR2, TLR4, ABL1, IL17A, MYD88, ACKR3, XCR1, TAFA5, IL1R1, TAFA4, IL13, IRF3, CASP8, CXCL5, CMTM8, ACKR1, ADIPOQ, CYSLTR2, IL9, MAPK8, GNAI1, VIP, SELE, LTA, PGM3, NGF, ACKR4, JAK2, CCL3L1, ITGAM, CCR8, XCL2, CCRL2, CXCL17, MMP3, AKT1, ANPEP, IRF7, BMP6, LEP, PIK3CA, MAPK3, CXCR5, CCR6, TLR5, CMTM4, CMKLR2, CCL4, PPARA, CHUK, PPBP, CD86, CCL28, CCL20, RIGI, ITGA4, HMOX1, DEFB103B, CCL4L1, CD14, TPT1, CCR5, KITLG, FOS, DEFB4A, GPR17, TNFAIP6, TRAF6, NFKBIA, RIPOR2, MAPK14, FPR1, EDN1, CX3CR1, TNFSF11, IL6, MAPK9, IL7, CCL3L3, CDC42, FGF2, CSF2, PPARG, ITGB3, HIF1A, SPP1, ARRB1, IL18R1, CXCL1, ITCH, CMTM3, NFKB1, IKBKB, CCR3, HGF, IL27, CXCL14, CSF3, OSM, CCL14, DEFB1, SRC, IL18, MMP9, SYK, CX3CL1, CCL13, PTK2B, HMGB1, IFNB1, CD209, JUN, CCL15, TAFA1, CAMP, FASLG, GPR75, TSLP, CCR4, IL6R, C5, STAT3, CSF1R, CREB1, STAT1, F2R, ITGB2, CMTM1, GRK2, CCL18, TLR7, CRP, TLR1, CXCL2, RAC1, IL33, CCL19, FAS, IFNG, NOS2, EGR1, CCL5, RNASE3, MMP1, XCL1, IL36G, IL12B, PRKCA, CCR2, PIK3CG, IL4R, ZAP70, CCR10, TREM2, EGF, CD40LG, DOCK2, IL15, LTB4R, HLA-DRB1, DPP4, ITGB1, CCL4L2, CTSG, CCR1, CD40, CCL11, IL2, SELP, LYZL6, CCL21, CSF1, CD4, TNFSF10, PTK2, SELPLG, IL1B, ADCYAP1, CXCL8, TGFB2, IL16, LYN, FOXC1, IFNA1, CXCR2, IL11, CXCL9, PAK1, IL17F, ARRB2, S100A9, CXCL12, ACKR2, RIPK1, GZMA

Column: 41420_2025_2665_MOESM5_ESM.xlsx-Sheet1-Gene
Genes (271): GSN, DSG1, HRK, RIPK1, MAPT, CHP2, PSMA4, MDM2, CAPN2, SEM1, DFFA, PRKCD, PSMD4, BCL2, CLSPN, IRF5, DYNLL2, NFKBIA, BID, PSMB7, YWHAE, BAX, SFN, DNM1L, TNFSF10, BMF, PRKAR2A, PSMD2, BCAP31, PSMB11, PSME2, TNFRSF1A, CASP9, BCL2L1, PSMF1, TFDP2, PAK2, TRAF3, PSMB6, PSMD11, PSMA2, PMAIP1, TJP2, DSP, AIFM1, PSMD3, UBA52, PPP1R13B, MCL1, BMX, MAGED1, UNC5A, MAP2K4, DAPK2, PSMD8, TP53BP2, PSMD14, H1-1, LMNA, IRF6, TICAM2, NMT1, APAF1, TRAF1, HELLS, BOK, MAP3K1, PRKAR1B, APIP, CASP3, IRAK4, PSMA7, KPNA1, STAT3, DSG3, IL1B, CASP10, PSMD6, CHP1, LY96, TRAF2, PSME3, APC, BBC3, PPP3CC, MAPK10, PSMD5, SATB1, BCL2L11, PTK2, PSMC3, PRKACB, LTA, PSMD13, C1QBP, ACIN1, YWHAH, IL1R1, KPNB1, TNFRSF10C, CDH1, PSMA6, HMGB1, TP53, UBB, OPA1, AKT1, IL1RAP, TNFRSF10B, PRKCQ, FAS, CFLAR, YWHAQ, TP73, PSMA8, TRADD, AKT3, ADD1, PIK3CA, JUN, PIK3R3, CASP8, STK24, TNF, ATM, PKP1, UBC, BIRC3, FASLG, DYNLL1, NFKB1, LMNB1, AVEN, IKBKG, IL1A, PIK3CD, IRF4, PSMC2, PSMA3, GAS2, SCAF11, YWHAB, ENDOD1, PSMA5, TNFRSF10D, IL3, CASP7, MAPK1, PSMB3, H1-5, ENDOG, CASP4, GZMB, PIK3CB, SEPTIN4, PSMD7, XIAP, PPP3CB, TICAM1, PSMC5, CYCS, PLEC, PSMB9, RELA, NGF, PIK3R1, CD14, PRKACA, IL3RA, OCLN, MYC, IRF3, H1-0, TP63, PPP3CA, STK26, PIK3R2, IRAK3, IRF7, BAK1, BCL2L2, TNFRSF1B, CRADD, PSME4, FADD, PSMB4, CASP6, CDKN2A, SPTAN1, NFKBIB, PSMB2, H1-3, PSMB1, UNC5B, BIRC2, PIK3CG, PSMB5, PRKAR2B, CHUK, IGF1R, PSMA1, PRF1, CAPN1, EXOG, TFDP1, CARD8, DBNL, H1-4, IGF2, PSMB10, DAPK3, DFFB, IRF2, ARHGAP10, E2F1, GSDME, MAP3K14, PRKX, HMGB2, PRKAR1A, IRF1, PSMC6, NTRK1, PSMD9, MAPK3, PIK3R5, IGF1, PSME1, DAPK1, VIM, CTNNB1, PSMD1, CASP1, TNFRSF10A, PSMD12, PSMC1, PRKACG, PSMC4, CSF2RB, RPS27A, APPL1, IKBKB, PPP3R1, TLR4, UACA, IRAK1, FNTA, MYD88, GSDMD, H1-2, YWHAZ, TNFRSF25, IRAK2, TNFRSF21, BIRC5, TJP1, BNIP3L, OMA1, DCC, AKT2, DSG2, PPP3R2, MAPK8, NFKBIE, YWHAG, BAD, DIABLO, CASP2, PSMB8, ROCK1, PSMD10

Column: 41420_2025_2665_MOESM6_ESM.xlsx-Sheet1-Gene
Genes (47): IRF2, HMGB1, CARD8, IL18, GBP1, TNFRSF21, NLRP6, NAIP, NLRP3, GBP4, GZMA, NOD2, PRF1, PYDC1, CTSG, GZMB, PYCARD, DHX9, NLRC4, NLRP9, GSDMB, NLRP2, GSDMC, CASP4, APIP, NLRP7, GBP5, IL1B, GBP2, GSDMA, CASP8, NLRP1, CARD16, TLR4, ZBP1, GBP3, CARD18, CASP3, AIM2, CASP5, NLRP12, CASP1, SERPINB1, GSDMD, NLRX1, CASP6, DDX3X

Column: 41420_2025_2665_MOESM7_ESM.xlsx-Marker-Gene
Genes (104): ASNS, DDIT4, SLC1A4, NCF2, SLC2A14, EIF2S1, TFAP2C, HAVCR1, LURAP1L, NGB, GPX2, SELENOS, GPX4, SETD1B, ALOX5, IL6, MAP3K5, OXSR1, HNF4A, TRIB3, DDIT3, ALB, SP1, RGS4, STMN1, FTL, RIPK1, PRDX1, ALOX12, HSD17B11, MAFG, SLC2A6, CHAC1, XBP1, CBS, GDF15, FTH1, TFRC, TF, ATP6V1G2, HIC1, NOS2, PCK2, SLC2A3, ACSF2, SLC40A1, AGPAT3, PTGS2, SLC2A8, ZNF419, RRM2, IL33, HBA1, SLC7A5, TSC22D3, STEAP3, CAPG, PSAT1, HAMP, ALOX15, VLDLR, SLC2A1, SLC3A2, TUBE1, UBC, SLC7A11, HERPUD1, CXCL2, VEGFA, SESN2, ARRDC3, BNIP3, RPL8, DRD5, ZFP69B, NNMT, HMOX1, RELA, PLIN4, ATF4, HSPB1, HMGB1, CEBPG, MT3, ANGPTL7, ATP5MC3, TXNRD1, JDP2, SRXN1, ELAVL1, MAPK14, EIF2AK4, KLHL24, SLC2A12, YWHAE, DRD4, GABPB1, NFE2L2, ATF3, AURKA, GPT2, TXNIP, DUSP1, IREB2

Column: 41420_2025_2665_MOESM7_ESM.xlsx-Driver-Symbol
Genes (104): ATG13, CS, ACVR1B, KRAS, ULK1, WIPI1, ATG7, MAPK1, ABCC1, HRAS, BECN1, EGLN2, TFRC, DNAJB6, PRKAA1, MAPK9, ALOX12, ALOXE3, TNFAIP3, SAT1, NOX3, CDO1, ANO6, BID, SIRT1, TF, ULK2, PRKAA2, ATP5MC3, ACO1, SCP2, IFNG, MYB, ATM, ACSF2, TFR2, GABARAPL2, VDAC2, ATG3, SOCS1, HMGB1, MAPK3, SLC1A5, ATG5, EGFR, LPIN1, PEBP1, EMC2, BACH1, ALOX15B, PIK3CA, MAPK8, PANX1, NOX5, PGD, HILPDA, BAP1, ATF3, CDKN2A, LPCAT3, MAPK14, MAP1LC3A, HMOX1, RPL8, ATG4D, TGFBR1, IDH1, CARS1, MTDH, ATG16L1, SNX4, ACSL4, GOT1, IREB2, ALOX12B, KEAP1, ALOX5, TP53, TLR4, WIPI2, PHKG2, ELAVL1, GLS2, ZEB1, DPP4, LONP1, FLT3, EPAS1, CHAC1, MIOX, SLC38A1, G6PD, HIF1A, CYBB, ALOX15, YY1AP1, FBXW7, NRAS, NCOA4, GABARAPL1, NOX1, NOX4, DUOX1, DUOX2

Column: 41420_2025_2665_MOESM7_ESM.xlsx-Suppressor-Symbol
Genes (61): SRC, SCD, HSF1, CISD2, BMAL1, CISD1, ISCU, ENPP2, AKR1C1, HELLS, VDAC2, SESN2, HSPB1, FADS2, CHMP6, AIFM2, ACSL3, FTH1, CAV1, HMOX1, MT1G, CD44, FTMT, PRDX6, STAT3, GCH1, CA9, HIF1A, SLC40A1, CBS, BRD4, AKR1C3, SLC7A11, ATF4, RB1, NFE2L2, HSPA5, AKR1C2, SQSTM1, PLIN2, MUC1, MTOR, CDKN1A, NF2, PML, TP53, ZFP36, NQO1, NFS1, OTUB1, TMBIM4, TP63, JUN, GCLC, CHMP5, FANCD2, GPX4, FH, SLC3A2, LAMP2, PROM2
